Source: Rummagene, which extracts columns of genes from supplementary tables. Genes are given as human symbols even where the study used another organism, and not in the table's order.

Genes (29): BMP4, MCHR1, LMCD1, TENM4, FBXO32, PADI2, FST, TDRD5, SLC7A14, CLSTN2, RGCC, PLA2G12B, CD34, CRYAB, ADORA2A, SULF1, CHRNA4, ADGRG4, POTEJ, EDN1, SYTL2, MYOCD, RANBP3L, NOTCH3, KCND3, SLCO1A2, SLC27A2, GFRA1, ESM1
Column: sciadv.aea2960_sm.pdf-4-LINC01750

Genes (33): ANOS1, EGLN3, CD180, CHRNA1, ST8SIA6, SLC2A1, GPC4, VGLL3, GAL3ST3, ELN, CD14, FAT3, NR4A1, RGS7, DAPK2, CTRL, IRS2, NR4A3, HBEGF, SCN1A, MTMR10, RBP7, NTN4, FGF1, BDNF, GYG2, ATP8B4, COCH, AR, ATRNL1, B3GALT2, INHBA, POTEI
Column: sciadv.aea2960_sm.pdf-5-KCNT2

Genes (36): PPP1R14A, B4GALNT4, HYAL4, AMOTL2, LGALS2, AIF1L, LMO7, SCX, CUBN, TYRP1, DTX4, SMIM43, TGFB2, TNFRSF11B, DHRS13, SLC16A6, SMOC1, GDF3, GPR146, UNC80, SPRY1, NEDD9, ITGB8, SMIM1, GPT, FREM3, CLDN3, SELE, RAMP3, DEPP1, CCN1, NEO1, GPM6A, IER3, FBXO2, ANKRD1
Column: sciadv.aea2960_sm.pdf-6-HCRTR1

Genes (30): MEGF6, LGR4, DHRS3, SPINT2, CDKN1C, SNTB1, HLX, SLC2A12, GPC5, GALNT15, OTUD7A, HDAC9, CCN2, ANKRD37, TNFSF15, COLQ, GADD45B, TMEFF1, OCLN, CASP1, PDGFB, MAP2, LBH, HSD17B2, PPP1R3G, COLEC12, ADAMTS18, TGFA, CRIM1, ASS1
Column: sciadv.aea2960_sm.pdf-7-TACSTD2

Genes (32): ICAM1, HYI, NLRP12, DGKI, ADRB1, HSPA2, UGCG, MEI4, ATP11B, OR2I1, TLR4, CAMK1D, YPEL4, SORBS2, GPX8, PPM1H, DAAM2, ADM, SAMD4A, PDE6A, PDE7B, DNM3, SERPINE1, GPIHBP1, LAMP3, PCDH10, CKB, ROBO1, SNAPC1, BRSK2, CPXM2, GNG7
Column: sciadv.aea2960_sm.pdf-8-GAS6

Genes (34): ARID5B, FAM229A, PTPRB, SIX4, SLC23A1, SYNGR1, ADSS1, PLPP1, PLEKHA7, THBS1, OMG, DBP, ALDH1A1, RASSF2, RBM20, SELP, IFITM10, IGSF23, COL8A1, AJUBA, ANGPTL4, TM7SF2, GDF7, NMT2, ID2, SOX17, ARHGEF28, SAMD12, APOL1, MTARC1, SLC26A4, CCDC74A, TPD52L1, KLF15
Column: sciadv.aea2960_sm.pdf-9-POLR2J2

Genes (32): NPIPB3, NOXA1, TM4SF18, TC2N, P4HA1, TTYH1, GUCY1A1, HCN3, ARHGEF37, ABCA4, NUAK2, BMP6, PLSCR4, BST1, ACE, PKP2, DMD, GASK1B, SHROOM4, PDGFC, OTOF, FAT1, IL15, TMEM45A, WSB1, PRICKLE1, MYLK4, TVP23C, SDC2, EPAS1, TMEM170B, RHOB
Column: sciadv.aea2960_sm.pdf-10-XYLT1

Genes (34): LEPR, FILIP1L, NEDD4L, CCL2, TXNDC5, MYL9, IGFBP7, ENTREP1, ANKRD55, PURG, GLIS2, SEMA3G, FABP4, BOK, KAZN, SLC15A3, GCHFR, C1orf21, TIMP3, TRPM6, ARVCF, VWF, CD37, GLRB, PCGF5, FGF13, PRRG4, CBX7, ATP8B1, FAM117A, ZNF704, TXNRD1, MAFK, RIPK2
Column: sciadv.aea2960_sm.pdf-11-MYLK2

Genes (38): SLC30A3, SCD, GAB1, DENND5B, PDGFRB, CELSR2, HHIP, ZMYND8, IL3RA, ANO2, SYDE2, KCNK6, ESRP2, GBX2, TCF4, NANOS1, CALD1, LYPD3, APOE, SRARP, RAB17, ZDHHC14, MVB12B, IL13RA1, PVR, CAVIN4, TPM1, EFEMP1, PTPRF, GABARAPL1, EFR3B, OVGP1, BBC3, LEPROTL1, TMEM236, ENG, TUFT1, AMIGO2
Column: sciadv.aea2960_sm.pdf-12-CARD16

Genes (37): OSGIN2, LYNX1, TNS1, BNC2, TEAD1, WARS1, PLCG2, WIPI1, SORBS1, MFAP3L, TSSK4, USP9Y, MAMLD1, IKZF2, HERPUD1, DGKE, USP44, GNA14, CEACAM19, CPEB3, FOSL2, PRKCE, SEPTIN5, RPS6KA5, ELAPOR2, ZBTB20, RAB11FIP1, EID3, GHR, MTRFR, TRIM17, RAPGEF1, IRF8, TMEM47, FOXC1, ATOH8, TEF
Column: sciadv.aea2960_sm.pdf-13-RASGRF2

Genes (36): TRAK1, FOXN3, SLC40A1, PLAAT3, RHD, JAG2, RUSC2, EEF1A2, CDIP1, PNPLA7, PER3, MOV10L1, LAMA2, MERTK, B4GALT5, TIPARP, CETP, HDAC5, NLK, SLC6A6, ITM2C, RNF122, RAPGEF4, SHB, EMCN, LRRC8C, NYAP1, CD55, ZBTB18, MALT1, EXOC6, STOM, ADCY9, HSBP1L1, CADM4, SWAP70
Column: sciadv.aea2960_sm.pdf-14-SLC25A25

Genes (30): TBX19, AKR1C2, FGF2, NT5E, CX3CL1, CELF2, NUAK1, DUSP1, MRPL53, CREBRF, FOXP2, LZTS3, ZNF608, PEG10, NEGR1, PPARA, ANKRD33B, STK38L, TXNRD2, CYBRD1, MROH8, SYT1, KLB, YPEL2, HECW2, WRN, CABLES1, FADS2, LDLR, AGFG2
Column: sciadv.aea2960_sm.pdf-15-FHL1

Genes (38): CALCRL, TMEM25, CD46, CHSY1, ZBTB16, PGRMC2, ATP11C, DLGAP1, LDLRAP1, C2CD4C, TLCD2, CYYR1, IL33, ADAMTS6, IL11RA, SRRM3, ITGA1, BACE2, TNS3, NPIPB5, ITGAV, SESN3, LRMDA, WTIP, RASSF9, TENT5C, FBLN2, VASN, IRF2BPL, RND1, HOXB5, NNMT, SLC38A4, TNFRSF21, OLFML3, ACAP1, HS6ST1, CEACAM1
Column: sciadv.aea2960_sm.pdf-16-PPP1R16B

Genes (39): HSPB1, AKR1C1, CD226, NUDT6, ACTN1, KDELR3, CD302, ISYNA1, RNF145, PDP1, C17orf67, EPB41L1, RASSF7, POSTN, ADIPOR2, IGF1R, FN1, HAGH, DYNC1I1, SULT1C4, GLIS3, GSDMB, LDLRAD2, FAXDC2, SLC5A3, FNBP1, DNAJC6, KIF26A, CTNNB1, NPIPB4, KCNIP1, LRCH1, SEPTIN8, TMEM135, RPS6KA6, OTUD1, PLIN5, ITGA10, GPRASP1
Column: sciadv.aea2960_sm.pdf-17-SARAF

Genes (39): BCL2L11, BMPR2, PROB1, RASAL2, RNMT, TM6SF1, FLRT2, TEX30, LRP1, TMEM44, TSPAN2, MYRIP, MGMT, CCNY, MIMS1, ARID3A, SRGAP3, RNF217, UBE2J1, LCAT, TTBK2, TTC32, GPRC5B, SLC6A8, CASK, NIPA1, SORT1, SYNE2, ARHGEF10, WWC2, TDRP, KLHL24, CTDSPL, SLC25A29, GFPT1, SPAG4, PARD3B, SMO, RCBTB2
Column: sciadv.aea2960_sm.pdf-18-DGKD

Genes (40): CLIP4, NEK7, TANC1, AHCYL2, YPEL3, FADS3, PPP1R3B, ADGRL1, ME1, SLC26A11, PRKCH, TLE2, NATD1, GRAMD2B, LIMS2, ANGPT2, NEK6, LCORL, DUSP8, SH3BP4, MDFIC, DIP2A, PCNX4, SMAD7, PCMTD1, PDE4D, FNDC3B, NR1D2, BTBD19, ACHE, KIAA1958, TTC21B, BICD1, CTSF, INPP5A, HAS3, ARL5A, BACH1, IQGAP2, CDR2
Column: sciadv.aea2960_sm.pdf-19-CD36

Genes (37): HDAC4, OXTR, EPHX1, EIF2AK3, NT5C2, BNIP3L, UVRAG, SREBF1, WNK4, NEIL1, MAOA, TMTC1, P2RX4, INSIG1, DIRAS2, PLOD2, TCIM, FGFRL1, HRH1, CDK2AP2, CMTM7, IL6ST, PRNP, CD40, UNKL, NT5DC2, ADARB1, BGN, TFDP2, BTG1, STRADB, RNF8, HMCN1, MAP7D3, APBB3, CCDC80, CLCN6
Column: sciadv.aea2960_sm.pdf-20-PRRG1

Genes (41): CNTNAP3B, ASAP3, BLCAP, LRIG3, COMT, ATP6V1A, B3GLCT, RAB11FIP2, USP32, SHF, CELSR1, ANXA3, TBC1D17, IRF1, WWTR1, INPP4B, CMIP, RDX, CASP12, GOLGA2, HSPG2, CEBPD, ADAMTS10, SLC38A2, KLC4, CDH13, MTSS1, ARHGAP18, YPEL5, LBR, LHFPL2, CCNL2, GGA2, MAGED2, HIC2, MACIR, AFAP1, CDK2AP1, SLC12A4, ATXN2, TRIM22
Column: sciadv.aea2960_sm.pdf-21-TMEM120A

Genes (37): PAK1IP1, NCAPG, ASPH, NBPF8, TRMT2B, ZNF385A, BCS1L, HTR1B, THSD4, RXYLT1, GTF3A, PLA2R1, DAAM1, SH3BGRL3, BOP1, MMP17, ESCO2, OSBPL6, MMD, HEATR1, INTS7, POLRMT, EML4, NHSL2, PINX1, MAPK13, FBXO30, SH3BP5, MAP4K4, CMTM3, CAPN2, DIPK2A, PLXND1, RPGR, LRRK1, EOLA1, ERLIN2
Column: sciadv.aea2960_sm.pdf-22-THG1L

Genes (37): TCHP, MIX23, SMAP2, TIMELESS, GLIPR2, ADAMTS7, GOLM1, RUSC1, TUBA1A, NABP2, COPG2, EFHC1, TTF2, FANCI, FSCN1, TSC22D1, LIMK2, SMAGP, PLEKHG2, GPD1L, LOX, REEP4, SLC7A11, RNFT1, ETV5, TPST1, SLC22A4, RUVBL1, MRPL55, PLEKHG4, SLC5A6, SNAI1, SUV39H1, HDDC2, GBP2, UTP14A, IFT88
Column: sciadv.aea2960_sm.pdf-23-CERCAM

Genes (39): PBDC1, RRP1, NOLC1, ALMS1, BHLHE40, HMGN2, TLR1, UCHL3, SH3PXD2B, PASK, DPM2, MPHOSPH6, ANXA2R, AURKA, MAP2K3, HMGA1, DTX3L, CDK7, IL32, POLR3E, YARS1, TYSND1, SRFBP1, OSBPL10, NUP37, MIPOL1, SH3TC2, BLVRB, SYNE3, BACH2, CCNF, ASL, DPH5, C3orf52, KSR2, STIL, TRMT61A, CALHM2, EEF2KMT
Column: sciadv.aea2960_sm.pdf-24-NOP16

Genes (38): MED24, HPRT1, DDX41, BLOC1S1, KATNB1, ARL3, INCENP, HMBS, MRPL46, GAR1, SLC2A4RG, FBXO17, H2BC14, CTPS1, ZNF280B, SPATA18, CAMKK2, MRPL24, BCAP31, IL6R, OSBP2, ARHGAP19, PPDPF, AGA, HMGA2, RAP1GAP2, STC2, IMPDH1, CCDC102B, GALC, DENND2B, LGMN, GNS, KRI1, SH3BGRL2, RBL1, KIF20B, DNAJA4
Column: sciadv.aea2960_sm.pdf-25-TFEB

Genes (39): MDN1, GRWD1, MDK, ACKR2, NRP2, NOL6, RAD18, EXTL2, SPSB1, PAQR3, HPCAL1, CIB1, NFS1, SGSM1, CSE1L, PBX3, NCS1, MRPL52, SOCS3, NOPCHAP1, CMSS1, WDR90, DCPS, SCAMP5, BCL7C, GSDME, TWNK, CEP19, HMGB3, DAPK1, PRPS2, DDX21, IFIH1, PRDX4, SRPK1, NIPSNAP3A, ABCE1, GTF3C6, PAICS
Column: sciadv.aea2960_sm.pdf-26-MSTO1

Genes (39): GDPGP1, LFNG, RNFT2, ITGA6, CHAF1A, SAMD9L, TRAF3IP2, ENTPD5, MGAT5, ATP5MC1, SMTN, ARSJ, MAPK6, PLEKHA4, AASDH, PUM3, SMAD3, SRM, WDR41, SMC4, THADA, ADK, TNFSF12, RPAP1, DYRK4, POLR3B, SLC35D1, LMLN, VARS1, SNRPA1, LYN, ADGRA3, FOCAD, SNCG, NOP2, ADISSP, EIF2B3, BORCS5, PRKD1
Column: sciadv.aea2960_sm.pdf-27-ST6GALNAC4

Genes (39): STK36, CTSO, MPP1, NIFK, RUVBL2, PRSS23, NUP107, RNASEH2A, TUSC3, RIOX2, UHRF2, ANGEL1, STK17B, RBM28, LXN, COMMD8, LIG3, ETFB, DOP1B, TNFRSF10A, NOL9, SKP2, PCDHGC3, SMAD6, PPIL1, DMAC2L, AKIP1, SYNGAP1, ADA, TSPAN15, MMS22L, WDCP, PSEN2, TMEM147, POLA1, TMEM201, COX10, CC2D2A, CLDN5
Column: sciadv.aea2960_sm.pdf-28-FAM76A

Genes (39): IFFO2, PDZD11, BBS4, CEMIP2, UTP20, GPHN, NUDT15, UTP18, UBE2D4, SAAL1, FAM78A, BCL6, DENND2C, DYRK2, TRIM2, EHBP1, KIAA1549L, MRPL15, LGALS9, ACOT7, CCDC88A, RLIG1, ADRB2, B3GNT5, FASTKD2, LTBP1, HCLS1, PPID, POLA2, IFT22, EXOSC2, ITGB4, MECR, SH3BP2, CD320, SMC2, PRMT5, SIGMAR1, SMYD2
Column: sciadv.aea2960_sm.pdf-29-CEP250

Genes (39): MYC, SLC1A5, KCNC3, PHACTR4, GGCT, PPP1R2, SIRT6, SLC44A1, PDCD5, IFNAR2, FANCE, EHD1, PARP1, PLEKHG1, SRSF8, TCOF1, PPM1F, HADH, SLC29A3, CTSH, LRIG1, SCCPDH, BCCIP, SETBP1, GPSM2, DMTN, IKBKE, HSPE1, PTCD2, ASCC3, PNPO, KAT2A, H4C4, MTERF3, SRGAP1, BTN3A3, FRMD8, NEU3, UBTD1
Column: sciadv.aea2960_sm.pdf-30-CARNMT1

Genes (37): AP2S1, RBM18, FTH1, WDR43, ARMC10, VGLL4, GCSH, FBXW7, NET1, PARP4, NCEH1, PCDHGA12, SHC1, ATP2B4, KANK2, BRAT1, LTV1, SLC35F6, PUS7L, INPP4A, NUFIP1, THEM4, CAPRIN2, MPC1, GPAM, TXN, GEN1, H2AC21, SPATA7, SYNM, KIAA1614, DNAJC24, KLHL7, LAYN, ATR, NOL11, CDKN2AIP
Column: sciadv.aea2960_sm.pdf-31-N4BP3

Genes (39): SLC3A2, ANP32E, MYBBP1A, PHC2, B4GALT6, PLEKHM1, SSBP4, FAM162A, BTN3A2, TXNL4B, TAF1B, IDH3A, NAT10, TOMM34, TTC8, CEP290, QTGAL, TTC27, LY6E, RPL36A, FIGNL1, KIAA1671, COA7, SEMA3F, COPRS, PA2G4, PTP4A3, ADA2, DNMT1, ARHGAP25, MET, PHLDB2, CHMP4B, PGAP2, SULT1B1, KDM6B, BAK1, IFRD2, CISD1
Column: sciadv.aea2960_sm.pdf-32-TAGLN2

Genes (39): RSAD1, CSRNP1, SLC37A1, IFT172, DYSF, ARHGAP4, ALDH7A1, NOM1, PTPRM, PKN3, PRPF19, TMEM168, SH3GL1, SCPEP1, BRIX1, BPHL, SLC4A11, ARMC6, ORC3, CKS2, LRRC8A, CHN1, TMX4, RWDD2B, PRR11, MCCC2, ARHGAP27, TPK1, PRKAR2B, SUOX, DCAF13, C19orf44, GSTK1, TRIM69, ODF2, CDR2L, CALM1, NPHP4, AKAP1
Column: sciadv.aea2960_sm.pdf-33-G6PC3

Genes (39): TOMM5, EBNA1BP2, PLXNA4, DYNC2I2, RINL, PLIN2, BBS7, H2BC18, PGBD1, XPO5, SSRP1, CZIB, HSPD1, GIMAP7, PRPF4, ZFP36L2, WDR12, HERC3, CLEC2B, TAP1, NUP205, CIPC, SLC4A7, CMBL, PITPNM1, SLC25A12, MICALL2, METTL8, BMP2, SLC9B2, INTS13, MIDEAS, DBN1, SH2D3C, UTP25, DMXL2, GSS, ZNF561, PHLDB1
Column: sciadv.aea2960_sm.pdf-34-FBXO5

Genes (39): MMACHC, TRIM59, PLP2, FAM107B, IARS1, RHOBTB3, DIS3L, ITGB1BP1, PRKACB, ABCA2, LRRC8D, NUP42, TSR1, MARVELD1, CEBPZ, GEMIN8, PGAP4, MTHFD2, THBD, TUBB, TTI1, HSPBP1, SUV39H2, ENOX2, DCAKD, HUS1, PDE10A, CLPB, RSPH3, COPS8, DOCK5, CPEB2, HSPA8, B3GNT2, ZNF468, SVIL, STK11IP, RCL1, YEATS4
Column: sciadv.aea2960_sm.pdf-35-ELP4

Genes (39): PEX6, FDXR, C17orf58, TMEM51, TRIM35, H2BC12, SSB, PER2, STXBP5, ENC1, VPS45, CDC14A, PYGL, NAE1, ALG8, MCUB, NDUFA12, CCDC125, KRT18, PPP1R18, RRM1, CPSF3, ANKRD13B, LRWD1, TMC6, MANEA, RFC2, YIPF1, POLD3, TLL1, GPAA1, F2RL1, SLIRP, SRBD1, HMGB2, SAMD9, ZNRD2, CD99, CDC25B
Column: sciadv.aea2960_sm.pdf-36-ANK3

Genes (39): PMAIP1, PLEKHG5, CCP110, TSEN15, TNFAIP2, SERPINB1, GLRX3, SYNJ2, CASC3, TMA16, SFXN3, NUP93, RASSF3, ZKSCAN3, RBBP9, EEF1E1, GADD45GIP1, APEX1, SFXN2, TUT7, RASIP1, NOL4L, ENTPD7, IL17RA, HELZ2, CDCA7L, INTS15, ZBTB24, IRAK2, MCM3, MAPKAPK3, NCLN, ABHD10, TCEANC2, INPP1, RCSD1, CEP68, ARHGAP1, NUCLEOLIN
Column: sciadv.aea2960_sm.pdf-37-PROSER3

Genes (39): NOL8, NOC2L, POLR1F, TRAP1, STK16, LARS1, IL10RB, NOC3L, LSM10, CLCN5, SLC45A4, PPP2R5D, SAMD14, NAA15, NIP7, RPP30, INTS14, GSTO1, CYP2U1, FXYD5, MRPL58, JPT1, CAST, TMEM161A, AMZ2, OBI1, BYSL, PNPT1, STN1, LYSMD2, NOP58, HEATR3, TRAPPC12, TUBB6, CCT5, ANAPC7, SLC43A1, COPS7A, MOB3A
Column: sciadv.aea2960_sm.pdf-38-EFHD2

Genes (38): MAPKBP1, DOK4, ECT2, ADGRL2, DUSP16, PDLIM4, SHROOM2, DDI2, NCOR2, HYAL1, MTX3, ALDH3A2, GLTP, HARS1, NOL10, PKM, NSMAF, TRIM47, NAXE, SGCB, LAPTM5, NEK9, SCARB2, MTIF3, HEATR6, ZNF189, NSD1, GART, TAF12, ADCY4, DPH2, TIMM8B, INF2, NDE1, TMOD2, MAZ, RAP1B, THOP1
Column: sciadv.aea2960_sm.pdf-39-BID

Genes (39): RHBDD1, SCRIB, PRXL2A, CERK, FRMD4A, ERN1, MFNG, PPRC1, CARD19, DHX57, AFAP1L1, MVP, NCAPD2, PRKDC, RAP1GDS1, MDC1, ADO, THOC1, GRPEL2, USP10, ZNF598, CDKN1A, ZPR1, LANCL1, PRKD2, DECR1, SAMHD1, PRKAB2, MAP3K4, DCXR, SMC6, FUCA2, DDR2, CLUH, PSMB8, SLC43A3, CLIC1, PROCR, TMPO
Column: sciadv.aea2960_sm.pdf-40-HLCS

Genes (39): HACD2, MRPS2, TM7SF3, THUMPD3, FKBP4, NOC4L, PERP, VPS25, RALB, CFDP1, ORAI1, SMYD5, ARF6, RPS6KA4, ERCC1, DPY19L1, TFAM, CDCA4, AFG2A, CEP85L, ITPKB, PIEZO2, UNC13B, LGALS1, GFUS, SPHK1, ZNF512, SNX2, CARS2, SLC25A51, NBN, PHB1, KIF3C, NUP214, TAF1C, TGS1, TSPAN5, CEP170B, OSBPL1A
Column: sciadv.aea2960_sm.pdf-41-VASH1

Genes (38): SLC38A7, SOAT1, DHX29, PLAT, HEXB, YBX1, TBL3, DMAC1, MRPS10, WDR75, TCTN3, LYPLA2, EI24, TRMT5, XPOT, IL15RA, MRPL47, UCK2, DDX54, KLHL12, SEMA3A, NETO2, ADGRL4, MRPL35, PLCB3, PABPC4, PHF11, PPA2, RAD50, GM2A, GAS2L3, SRPRB, YWHAQ, KDM5D, GBA2, TBX18, NT5DC1, IRF3
Column: sciadv.aea2960_sm.pdf-42-NRARP

Genes (39): IPO11, ABHD2, AHCY, GPSM3, FES, POMP, CKAP5, GPATCH2L, GNPTAB, MRPL16, APMAP, TBC1D1, ASCC1, MFSD1, TECPR1, ECI2, DIAPH1, ENTPD6, RAPGEF5, KIF16B, SLK, PIK3C2B, ERAP2, STIM2, FKTN, GARS1, MAST2, SLC20A2, PPP2R3A, CYRIA, RASAL3, AMD1, POLE3, HMGB1, KIAA0586, MARCKSL1, CHML, PEA15, GNL3L
Column: sciadv.aea2960_sm.pdf-43-NSUN2

Genes (38): BANF1, EIF2AK4, SPG11, SLC25A13, VPS8, KLHL5, LARS2, PES1, ADAT1, NSMCE4A, CEP192, PSMD14, PELP1, PPP1R9B, MAN2A1, EIF2B1, FERRY3, FOXC2, ZSWIM6, TMEM164, AP1S1, ERLIN1, FIBP, CTPS2, NUP43, RRP1B, SMURF2, RABGGTB, CCT2, TRIM8, MRPS30, SGTB, FTSJ1, TIPE3, HAX1, EIF5A, HLTF, PRXL2C
Column: sciadv.aea2960_sm.pdf-44-MAP1B

Genes (39): GUF1, TTC1, GAS2L1, SOX4, DYNLT3, SLC25A39, GTF2H3, USP5, MDM2, RPAP2, DNAAF5, CCDC124, LYL1, ABCF2, DOCK8, SNX29, SH3RF1, FECH, GPI, ISG20L2, RAI14, COQ9, C1QTNF1, CYB5B, GPN1, FLNC, CHID1, HSP90AB1, EFTUD2, NOP56, FYN, SLC38A10, FBXO45, SSBP3, ELP1, EIF3I, DENND1A, ANAPC1, NCOA7
Column: sciadv.aea2960_sm.pdf-45-ECSCR

Genes (38): BAG3, RNF168, CAPN15, EIF5B, ARRB2, PPP1R7, CEP89, XPO4, ZNF41, NIN, UTP4, LIMS1, CEP164, SUPT16H, TIMM50, PSMD2, TPM3, ATE1, PYGB, SUFU, DDX10, PLPBP, TIPRL, EZR, DCTPP1, ENAH, ARPC1B, TUFM, C2CD5, IMP4, MKNK2, SACS, RAB11FIP5, KIF3B, NDRG3, LONRF3, ANXA2, GYS1
Column: sciadv.aea2960_sm.pdf-46-YWHAH

Genes (39): RAB30, NDUFS2, GSDMD, PLD1, LZTR1, MPV17, MIMS2, QSER1, ACTB, PARP12, RRP7A, EXOC3, SMAD9, ACTR10, COPS6, PDLIM7, EPHB2, AEN, CNOT12, RAPH1, ARAP3, MRPL37, VAMP5, PTPN12, EMP1, TMSB10, APPL1, SSH2, SLC9A1, EPRS1, TMT1A, TGFB1, TBCB, MFSD12, POLR1A, TMED8, ITPRIPL2, BRD8, TES
Column: sciadv.aea2960_sm.pdf-47-TLNRD1

Genes (39): JMJD8, TBCD, USP40, IPO8, UGP2, COL4A5, AGAP3, SHE, IFNGR1, OLA1, FBL, SESN1, NCDN, EHMT2, HACD3, CFL1, FCF1, FAM171B, PDLIM3, YES1, AUP1, ILF3, SETDB1, APBA2, ELP3, ETS1, PGAM5, TMTC3, WDR55, PML, GMFG, MRPL42, MTCL2, MAN1B1, STOML2, ANAPC5, CCT4, GIMAP6, TAF1D
Column: sciadv.aea2960_sm.pdf-48-SCP2

Genes (39): NAA25, YWHAB, SIPA1, SCARF1, SMARCC1, PNMA1, NFIA, DPAGT1, AP1S2, UBQLN4, GPX1, GPR108, EIF1AX, TASOR2, SF3A1, NOP9, INIP, ATP2C1, IFITM2, TBC1D2B, RSPRY1, DGKZ, PFN1, VPS28, OGFOD1, XPNPEP3, EDEM2, EML3, ZFP36L1, ME2, PPP3CA, GRB10, PEAK1, SNX6, LETM1, ORC2, UBE2E3, SLC35B4, CABIN1
Column: sciadv.aea2960_sm.pdf-49-ANP32A

Genes (39): MT-CO1, DR1, EXT2, EIF2S1, NSA2, LIX1L, MCM3AP, ATP6V1B2, TSPAN14, IBTK, GIT1, ARHGAP29, GMPS, VDAC3, SLC9A7, PDE12, METAP1, HMG20B, MSN, NUDCD3, SNX5, TRAPPC9, TOP2B, PITRM1, TENM3, ANO10, CBX6, CSRP1, TP53, DENND4A, PSMA4, BMP1, ARHGEF15, TACC1, PHF6, PITPNC1, ITGA5, XRCC6, MGST2
Column: sciadv.aea2960_sm.pdf-50-TGFB1I1

Genes (38): RARS1, MYOF, DUSP7, RTN4, NUP50, ARPC2, PPT1, EXOC1, RNF213, RHOC, PSME3, DOCK6, PIGS, SLC7A1, DNAJC10, SHISA5, MEF2C, ATP13A3, CFL2, SPRED1, NOVA2, CCT6A, GIMAP8, POLDIP2, IVNS1ABP, TCP1, XRCC5, HID1, IFI16, MTREX, AARS1, CRIP2, DPP9, IPO5, EHMT1, ZNF121, RIN2, MAP4K5
Column: sciadv.aea2960_sm.pdf-51-PTPA

Genes (39): CNBP, NSMF, CORO1C, VHL, ACTR3, CBX5, AHCTF1, FKBP9, PGM2, ZC3HAV1, ST6GALNAC3, UBA1, CAPZA1, TNFRSF1A, HGS, UBE2I, GNAI3, IDE, WDR36, ATP10D, FAM120A, CSNK1G2, CNDP2, RSL1D1, ZC3H4, DDX52, TTC19, YWHAZ, GALNT1, DHX9, PPM1G, DICER1, TNIK, SRSF1, NUP62, TMEM109, INPP5D, RPSA, HNRNPD
Column: sciadv.aea2960_sm.pdf-52-NGRN

Genes (14): VAT1, KPNA4, NUP188, TRA2B, PDCD6IP, WDR1, TRIP12, CPNE3, SET, RAB5C, FLNA, MPRIP, MCFD2, MAP3K11
Column: sciadv.aea2960_sm.pdf-53-SF3B3

Paper: PMC12710707
